Paper: PMC3731578
Gene lists read by software from the paper's tables and supplementary files (Rummagene). Names were converted to human gene symbols, whatever the organism studied; row order is not kept.

Column: hpb0015-0581-SD1.doc-0-Gene
Caption: with ethidium bromide. β-Actin served as the internal control. Primer sequences are listed in **Table S1**
Genes (7): ERCC4, DPYD, ERCC1, SLC31A2, ATP7A, ATP7B, ERCC2
